Paper: PMC10214940
Gene lists read by software from the paper's tables and supplementary files (Rummagene). Names were converted to human gene symbols, whatever the organism studied; row order is not kept.

Column: PEDM-28-47000.nxml--Gene_genotype
Genes (13): SLC19A3, MT-ND6, EARS2, COQ8A, MT-ND3, MT-ND5, NDUFS1, NUBPL, SURF1, FBXL4, MT-ATP6, SLC25A12, PDHA1
